Gene lists read by software from the paper's tables and supplementary files (Rummagene). Names were converted to human gene symbols, whatever the organism studied; row order is not kept.

Genes (395): COL1A1 TNFAIP3 NNT BTK RAB27A GRIN1 OTOGL CDK1 ATP7A BECN1 SOD2 RAC1 HBA1 HYAL2 PDGFD SDC1 COX7B CLEC7A BNIP3 CASP3 NET1 COX6A2 TFAP2A CYP1B1 NDUFS4 ARF4 HBE1 CCN6 SESN1 INAVA STAT1 GSTP1 PXDNL MET SIRT5 RIPK1 MT-ND6 CCS PKD2 NQO1 PRDX3 ACOX1 STK26 MAPK8 HYAL1 SLC30A10 TUSC2 SRC CD177 FXN PIKFYVE STK25 ARG1 NDUFA13 FGGY NOX1 PARK7 ABCB7 RPS3 TAFA4 PLK3 PDCD10 SLC8A1 GNAI2 ENDOG CD36 AATF TPO HBM FKBP1B UCP2 COX7C CYP1A2 CYP1A1 FPR2 UXS1 CAT NOX4 COX15 PDK3 PREX1 CYP2E1 AFG1L NDUFS3 TIGAR MMP2 COX6B1 TGFBR2 ZC3H12A GLRX2 TPM1 UCP3 KCNA5 HBG1 MPV17L HEBP2 HBD TXNRD2 COX7B2 MPV17 TGFB1 PPARA DDIT4 COXFA4 HBG2 PARL APEX1 GCH1 HBB GADD45A MAPT ZNF205 SH3PXD2B PAX2 HBA2 IL1A ADGRB1 STAT6 PDK4 ERCC6 APOA4 MAPK3 CYBA GPR37 MT-CO3 PLIN5 ACOD1 IMMP2L RHOB BMP7 PTK2B DHFR SOD3 HP PPARGC1B COQ7 IER3 NOXA1 GPX1 PDGFRB BCR MAPK13 LEP PJVK AQP1 PDE8A VDAC1 SH3PXD2A ALOX5 PON3 TLR4 GNAI3 EIF6 GPX3 VAV1 CRYAB ADAM9 RNF112 AGTR1 SPHK1 STK17A MMP9 RIPK3 CBS FOS ABCD2 ABCD1 PRDX1 ATG5 MAP1LC3A IL19 UCP1 PAGE4 RHOA PRG3 SESN3 SIGMAR1 MT-CO2 THBS1 ARG2 IL18BP FER SIRPA SNCA IL10 TNF LRRK2 F2 INS MYCN PCGF2 CTNS ANXA1 DUOX2 NOS2 AREG PCNA SCGB1A1 HGF PLCG2 CFLAR ERN1 JUN MT-ND2 PRKAA1 COX7A2L ADPRS S100A7 KDM6B G6PD GLS2 RELA NCF2 LPO DUOX1 PINK1 ERCC6L2 CLCN3 PRKN HVCN1 SYK SESN2 SOD1 PYCR1 NOXO1 MPO TRPA1 KLF2 PID1 MAPK9 GBF1 UBE3A TACR1 HBQ1 MAOB AKT1 SMPD3 CYCS APOE MAPK1 COX8A PRDX4 FBLN5 SLC25A33 COX4I2 DHRS4 FOXM1 PRKCD CAMKK2 ALOX12 NCF4 ITGB2 FOXP1 ACP5 F2RL1 BRCA1 HMOX1 MMP8 SLC1A1 TREX1 DCXR RPIA STK24 BST1 COA8 SFTPD PXN BIRC2 MT-CO1 NFE2L2 NOX5 DDR2 TSPO DUOXA2 SIRT2 COX6C SETX SLC18A2 MAPK14 LOC102724560 CDKN1A FOXO1 SPHK2 PPP2CB ATP5IF1 CHUK NDUFS1 NOS3 TXN COX4I1 HIF1A MT-ND5 PDK2 ROMO1 IFI6 SIRT1 MPV17L2 PPIF HK2 OSER1 PRDX2 EGFR TRAP1 NDUFC2 AKR1C1 PTPRK FANCC CCN2 COX7A1 IMPACT PRDX5 HDAC6 AIFM1 P2RX7 COX5A DRD5 NR4A3 TLR6 PLA2R1 PRCP PGD EPX CAPN2 PAWR EDN1 RFK RBKS XYLB NUDT5 COX6A1 GPR37L1 CYBB COX5B BCO2 MAPK7 CBR1 RAC2 NCF1 DUOXA1 AKR1C3 FYN ANKZF1 AGAP3 APOD FOSL1 OTOG NOX3 IL18RAP ZNF277 TRPM2 CRYGD BAD TP53 CRP PLEKHA1 PTPRN HBZ PDGFB MMP3 HSF1 PXDN AXL GRB2 ZNF580 PPP1R15B NUDT15 ECT2 BCL2 SLC5A3 CYB5R4 PDGFRA RACK1 XDH HDAC2 RNF41 BAK1 EZH2 COX8C TYROBP NME8 ABL1 ACE2 FABP1 COX7A2 MAP3K5 ITGAM MT3 AGT PMAIP1 DHDH TXNIP NRROS CRK IL6 CCN1
Column: BIOF-52-0-s004.xlsx-OS_gene-TableS2_414_OS-related_genes

Paper: PMC13643192
